Paper: PMC12482102
Gene lists read by software from the paper's tables and supplementary files (Rummagene). Names were converted to human gene symbols, whatever the organism studied; row order is not kept.

Column: 10020_2025_1363_MOESM6_ESM.xlsx-CASC19_UP_DEG-Gene_Symbols
Genes (400): ACER3 ACLY ACSF2 ACTN4 ACTR3 ADAP1 AGK AGPS AHDC1 AKAP3 AKT1S1 ALMS1 ALS2 AMDHD2 AMOTL2 AP5Z1 APBB3 APOBEC3B ARCN1 ARF1 ARHGAP21 ARHGAP44 ARID3B ARID4B ARL6IP4 ARMC10 ASH1L ATP11A ATP11B ATP2B4 ATXN1L AXIN2 BAHCC1 BCL9 BIRC5 BLM BTG3 BTRC C2CD2 C6orf89 C8orf33 CABYR CACUL1 CAMTA2 CAPN2 CBL CCDC18 CCDC88A CCNT2 CD109 CDC42BPA CDK19 CDKL5 CENPK CFL2 CHCHD10 CHD1L CLCN3 CNOT10 CNP COMMD6 COX19 CPNE1 CTNS CTTN CTU2 CYLD DCUN1D4 DDAH1 DDX46 DDX5 DET1 DGCR2 DIS3L DLG1 DLG5 DMAC2 DNMBP DOK4 DSN1 DST DTX3 E4F1 EBNA1BP2 EBP EFNA1 EFR3A EIF5A ELK1 ELL3 ELOA ELOVL1 EML4 EMP1 EPB41L2 EPB41L5 ESRRA ETF1 F8A3 FAM168B FAM3A FAU FBXO38 FERMT1 FKBP8 FLNC FLYWCH2 FNBP1 FYTTD1 GABARAP GGA1 GIPC1 GJC1 GLE1 GNS GPHRB GPRASP1 GPS2 GRB10 GTPBP1 HAGH HCFC1 HDHD5 HDLBP HINFP HLA-B HNRNPH1 HNRNPU HOOK3 HRH1 HTATIP2 HYKK IFIT3 IFNAR2 IL13RA1 INSIG2 IPO9 ITFG2 JAG2 JAK2 JMJD6 JRK KAT5 KCND3 KDM6B KIAA1549 KIF11 KIF14 KIF24 KIFC2 KLHL13 KLHL3 KMT5A KRAS KRT18 LAMA2 LDHA LDHD LIG3 LIPA LPAR2 LRP3 LRRC57 LRRC8B LUC7L2 MACIR MAGED4 MAML2 MAP3K12 MAP3K8 MATCAP2 MCM8 MCM9 MECP2 MED21 MEN1 MESD MINDY2 MOGS MPST MROH1 MRPL21 MRPS6 MSI2 MT-ATP6 MT-CO3 MT-ND3 MT-ND6 MTMR3 MUC1 MVP MYCL NAT14 NAV2 NBPF11 NCF2 NCOA1 NDST2 NDUFAF1 NFATC1 NIBAN2 NICN1 NONO NPIPB5 NR2C2AP NRBF2 OCIAD2 ODR4 OGA OTUD6B P3H4 P3R3URF-PIK3R3 PCCA PCMTD1 PDE8A PDK3 PDZD4 PEG10 PER1 PER3 PEX10 PEX26 PGAP3 PGBD1 PGD PGF PHC2 PHRF1 PIK3R3 PJA2 PKN2 PLCXD1 PLEKHA7 PLK3 PLPP2 PLXNB3 PNMA8A PNN POFUT3 POLD1 POLR1C POLR2A PPIA PPIP5K1 PPP1R10 PPP1R21 PPP1R35 PPP2R3C PPP2R5D PRKAB1 PRR11 PRXL2C PSMA1 PSMA4 PTAR1 PTMS PTP4A3 PTPA PTPMT1 PTPN20 PTPRA PUS3 PYGO1 R3HCC1L RAB24 RAD23A RAD23B RAP1GAP2 RASGRF1 RBMXL1 RC3H1 RET RHOC RINT1 RIOK1 RIPK4 RITA1 RMI1 RNF111 RNF13 RNF24 RPF2 RPGR RPL28 RPL5 RPS18 RPS27 RPS27A RPS6KA4 RPSA2 RSPH10B RUFY2 RXRB SCPEP1 SCYL1 SEC16A SEC61A1 SELENOT SERPINB8 SERPINH1 SETMAR SHANK3 SIK1 SIRT5 SKP2 SLC12A6 SLC25A22 SLC25A5 SLC2A1 SLC35B3 SLC35G1 SLC4A2 SLC67A1 SLC7A5 SLFN5 SMARCA1 SMARCD2 SNX17 SNX25 SOCS5 SPC25 SPCS1 SPTAN1 SREBF2 SRSF11 STAMBP STEEP1 STK24 STMN3 SWT1 SYNM SYTL2 TAB3 TBC1D10B TBL1X TCERG1 TCF3 TCTN1 TEX2 TGFB1I1 TGIF2 TIA1 TLR5 TMEM120B TMEM126B TMEM131L TMEM51 TNFRSF12A TNPO2 TOR1AIP2 TRIM28 TRMT112 TRMT6 TTC23 TTC4 TUBD1 TUT7 TWF1 TXNDC11 TXNDC17 TYK2 UBE2A UCHL5 UHRF2 UPK3B USP13 USP19 VPS36 VWA5B2 WASF1 WASHC2C WDR31 WDR75 WNK1 ZBTB10 ZBTB21 ZBTB43 ZBTB45 ZC3H11A ZC3HAV1 ZCRB1 ZFAND4 ZFP36 ZKSCAN1 ZNF12 ZNF2 ZNF275 ZNF317 ZNF329 ZNF385A ZNF404 ZNF512 ZNF530 ZNF579 ZNF639 ZNF778 ZNF81 ZNF816 ZSCAN18 ZZZ3

Column: 10020_2025_1363_MOESM7_ESM.xlsx-CASC19_KD_DEG-ENSEMBLE_ID; 10020_2025_1363_MOESM7_ESM.xlsx-CASC19_KD_DEG-SYMBOL
Genes (69): AIFM2 AMMECR1 ANKRD46 ARL6IP5 COL5A1 CREB5 CRLF2 CTBP1 DCAF17 DDAH1 EPDR1 FAM222A FGD4 FOXO1 GAB2 GASK1B GNAI3 H1-2 H2BC12 H2BC5 HIPK3 HMGB2 IL6R INPP5A INSIG2 ITGB8 ITPKB L1CAM LBR MATN2 NAV2 NIPAL4 OAS2 OAS3 OTUD4 PACSIN1 PANX2 PKN1 PRKCH PRRG1 RAB36 RFX2 RIDA RMI2 RSAD2 SARAF SARM1 SCARA3 SKAP2 SLC6A9 SMIM13 SMIM3 SNX4 ST3GAL5 STX6 TAF9 TCP11L2 TECPR2 TEF TIPRL TMEM109 TMEM216 TMEM38B TNFAIP8 UBE2F UMAD1 USP14 VSIR ZNF367

Column: 10020_2025_1363_MOESM8_ESM.xlsx-53_RBP_List-Gene_Symbol
Genes (53): ACTBL2 APOBEC3C ATP1A1 ATP5MG BRD3 BTF3 CDKN2AIP CHLSN CHTOP CSNK2A1 CSTF3 CTCF EBNA1BP2 EIF3CL FBLL1 FNBP4 GADD45GIP1 GAR1 GNA12 HADHB HBG2 HBS1L LSM6 MAGOH MRPS7 NAT10 NUP42 POP1 PPP1R9B PSMC2 PSPC1 QKI RAE1 RBBP6 RBM33 RCC1 RPL10 RPL21 RPL28 RPL34 RPL37 RPS29 SART3 SKP1 SLC2A1 TMA7 TP53 TSLIG2 TUBA4B UQCRH ZC3H15 ZC3H8 ZMAT2

Column: 10020_2025_1363_MOESM9_ESM.xlsx-CatRapid-ID
Genes (307): A1CF AARS1 ADAR ADARB1 ADARB2 ALKBH8 APOBEC3B APOBEC3F APOBEC3G AQR ASCC3 ATXN2 ATXN2L BOP1 CARS2 CELF1 CELF2 CELF3 CHD2 CHD3 CNBP CPSF2 CPSF3 CPSF4 CRNKL1 CSDE1 CSTF2 CSTF2T DARS2 DAZ1 DCAF13 DDX1 DDX10 DDX18 DDX20 DDX21 DDX27 DDX31 DDX39A DDX39B DDX42 DDX43 DDX47 DDX49 DDX5 DDX50 DDX51 DDX52 DDX53 DDX54 DDX55 DDX56 DDX60 DDX60L DHX15 DHX16 DHX29 DHX30 DHX33 DHX36 DHX37 DHX38 DHX40 DHX57 DHX8 DHX9 DICER1 DKC1 DROSHA DZIP3 EEF1A1 EEF1A2 EEF2 EFTUD2 EIF2S3 EIF4A1 EIF4A2 EIF4G1 EIF4G2 EIF4G3 EIF5B ELAVL1 ELAVL2 ELAVL3 EPRS1 ETF1 EXOSC10 FARS2 FASTK FASTKD1 FASTKD2 FASTKD3 FASTKD4 FASTKD5 FKBP4 FMR1 FUBP1 FUBP3 FXR1 FXR2 GFM1 GFM2 GRWD1 GSPT1 GSPT2 GTF3A GTPBP4 GUF1 HARS1 HARS2 HBS1L HDLBP HELZ HELZ2 HLTF HNRNPA1 HNRNPA1L2 HNRNPAB HNRNPD HNRNPF HNRNPH1 HNRNPH2 HNRNPK HNRNPL HNRNPLL HNRNPM HNRNPR HNRNPU HNRNPUL1 HNRNPUL2 IARS1 IARS2 IGF2BP1 IGF2BP2 IGF2BP3 ILF3 INTS11 IREB2 KHSRP LARP7 LARS1 LARS2 LBR LRRFIP2 LSM14A LSM14B MARS2 METTL5 MEX3A MEX3B MEX3C MKRN1 MKRN2 MKRN3 MOV10 MOV10L1 MTIF2 MTREX MVP MYEF2 NCBP1 NKRF NONO NOVA1 NOVA2 NSUN6 NUCLEOLIN NUP153 NXF1 NXF2 OAS3 PABPC1 PABPC1L PABPC4 PABPC4L PCBP1 PCBP2 PCBP3 PCBP4 PDCD11 PELO PHRF1 PLRG1 PNPT1 POLR2A POLR2B POP1 PRPF19 PRPF4 PRPF8 PSPC1 PTBP1 PTBP2 PTBP3 PUM1 PUM2 PWP2 QARS1 RACK1 RANBP2 RARS1 RAVER1 RAVER2 RBM10 RBM12 RBM15 RBM15B RBM19 RBM27 RBM28 RBM4 RBM45 RBM47 RBM4B RBM5 REPIN1 RNF113B RNF17 RPS4X RPS4Y1 RPS4Y2 SAFB SART3 SETX SF3A1 SF3A3 SFPQ SFSWAP SKIC2 SKIC8 SLTM SMG5 SMG6 SND1 SNRNP200 SNRNP40 SON SPEN SSB STAU1 STAU2 STIP1 STRBP SUGP1 SYNCRIP TARS1 TARS2 TARS3 TBL3 TDRD1 TDRD12 TDRD15 TDRD3 TDRD6 TDRD7 TDRD9 TDRKH TGS1 THOC3 THUMPD2 TIA1 TIAL1 TOE1 TRIM21 TRIM25 TRMT1 TRMT13 TRMT1L TRMT2A TRMT2B TTF2 TUFM TUT4 TUT7 U2AF1 U2AF1L4 U2AF2 U2SURP UPF1 UPF2 UTP15 VARS1 VARS2 WDR12 WDR3 WDR5 WDR83 XPO1 XRCC5 XRCC6 YTHDC2 ZC3H6 ZCCHC13 ZCRB1 ZFP36 ZFR ZFR2 ZMAT2 ZMAT3 ZNF239 ZNF346 ZNF385A ZNF473 ZNF622 ZNF768 ZNFX1 ZRSR2

Column: 10020_2025_1363_MOESM10_ESM.xlsx-beRBP-RBP
Genes (139): A1CF ACO1 ANKHD1 ANKRD17 CELF3 CELF4 CELF5 CELF6 CIRBP CNOT4 CPEB2 CPEB3 CPEB4 DAZAP1 EIF2S1 EIF4B ELAVL1 ELAVL2 ELAVL3 ENOX1 ENOX2 ESRP1 ESRP2 FMR1 FUS FXR1 FXR2 G3BP2 HNRNPA1 HNRNPA1L2 HNRNPA2B1 HNRNPA3 HNRNPC HNRNPCL1 HNRNPDL HNRNPF HNRNPH1 HNRNPH2 HNRNPL HNRNPR IGF2BP1 IGF2BP2 IGF2BP3 KHDRBS1 KHDRBS2 KHDRBS3 LIN28A LIN28B MATR3 MBNL1 MBNL2 MBNL3 MEX3B MEX3C MEX3D MSI1 MSI2 NONO NOVA2 NUCLEOLIN PABPC1 PABPC1L PABPC3 PABPC4 PABPC5 PABPN1 PABPN1L PCBP1 PCBP2 PCBP3 PCBP4 PPRC1 PSPC1 PTBP1 PTBP2 PTBP3 QKI RALY RBFOX1 RBFOX2 RBFOX3 RBM24 RBM28 RBM3 RBM38 RBM4 RBM41 RBM42 RBM45 RBM46 RBM47 RBM4B RBM5 RBM6 RBM8A RBMS1 RBMS2 RBMS3 RBMX RBMXL1 RBMXL2 RBMXL3 RBMY1A1 RBMY1B RBMY1D RBMY1E RBMY1F RBMY1J SAMD4A SAMD4B SART3 SF3B4 SFPQ SNRNP70 SNRPA SNRPB2 SRSF1 SRSF12 SRSF2 SRSF3 SRSF4 SRSF6 SRSF7 SRSF9 SYNCRIP TAF15 TARDBP TIA1 U2AF2 YBX1 YBX2 YBX3 YTHDC1 ZC3H10 ZCRB1 ZFP36 ZFP36L1 ZFP36L2 ZNF638
